Paper: PMC8820226
Gene lists read by software from the paper's tables and supplementary files (Rummagene). Names were converted to human gene symbols, whatever the organism studied; row order is not kept.

Column: peerj-10-12856-s002.docx-0-Gene; peerj-10-12856-s003.docx-0-Gene
Caption: significantly different from baseline at 9 h post-exercise (Table 2, individual data shown in **Tables S2**)  Raw Cq value for all target mRNA expression  Click here for additional data file
Genes (15): CD36, COX4I1, CPT1A, CS, MFN2, NDUFB3, NRF1, PDK4, SDHB, SLC2A4, TFAM, TFEB, UCP3, UQCRC2, VEGFA

Column: peerj-10-12856-s001.docx-0-Gene_name; peerj-10-12856-s001.docx-0-Time-point_with_highest_or_lowest_fold_change
Caption: isoforms that have been implicated in the adaptive response to exercise (Table 2 and **Table S1**)  Summary of changes in mRNA content following a single session of High-Intensity Interval Exercise (HIIE), measured in nine participants.The time-point with the maximal fold changes, the geometric mean for maximal fold change with geometric standard deviation (GSD), the 95% Confidence Interval (CI), the p value determined by the Mann-Whitney test, the Xiao value determined by a novel posteriori information fusion scheme (Deshmukh et al., 2021; Xiao et al., 2014), the q value determined by a Benjamini-Hochberg false discovery rate (FDR) of <5%, and the adjusted p value (Adj p value) determined by one-way ANOVA with Dunnett test, are reported for each target gene  Click here for additional data file
Genes (8): COX4I1, CS, MFN2, NDUFB3, SDHB, TFAM, UQCRC2, VEGFA

Column: peerj-10-12856-s005.docx-0-Gene
Caption: mRNA content at baseline of all gene isoforms  Click here for additional data file
Genes (7): CD36, CPT1A, NRF1, PDK4, SLC2A4, TFEB, UCP3
